Paper: PMC6423602
Source: Rummagene, which extracts columns of genes from supplementary tables. Genes are given as human symbols even where the study used another organism, and not in the table's order.

Column: mmr-19-04-2527.nxml--Gene_symbol
Caption: Number of coexpressed circRNA-miRNA (P<0.05, FC>2-fold)−ABCA5VWA8ATRPRKDCGLULCHD9CSTF2ACADVLFANCD2THNSL1
Genes (10): ABCA5, ACADVL, ATR, CHD9, CSTF2, FANCD2, GLUL, PRKDC, THNSL1, VWA8
